Paper: PMC10246002
Gene lists read by software from the paper's tables and supplementary files (Rummagene). Names were converted to human gene symbols, whatever the organism studied; row order is not kept.

Column: media-1.docx-0-Target_Gene
Caption: systems (Applied Biosystems) with human-specific forward and reverse primers and probes as defined in **Supplemental Table 1**
Genes (9): ARG1, CLCA1, GAPDH, IL13, LTF, MUC5AC, MUC5B, SERPINB2, TREM2
